Gene lists read by software from the paper's tables and supplementary files (Rummagene). Names were converted to human gene symbols, whatever the organism studied; row order is not kept.

Genes (7): PROX1, MT-CO1, SCFD2, RAG1, TOB1, RAG2, KBTBD2
Column: animals-12-00681.nxml--Unnamed_0
Caption: 2.98 to 4.23% for NADH2, and 2.12 to 3.19% for the combined mitochondrial DNA (**Table 3**)  Genetic distance range (mean, in percent) among monophyletic groups in mitochondrial DNA and nuclear DNA phylogenetic trees. Slat—Scoliodon laticaudus, Scflat—S. cf. laticaudus, and Smac—S. macrorhynchosCOINADH2MitochondrialACTKBTBD2PROX1RAG1RAG2SCFD2TOB1Nuclear

Paper: PMC8944610
